Paper: PMC4524801
Gene lists read by software from the paper's tables and supplementary files (Rummagene). Names were converted to human gene symbols, whatever the organism studied; row order is not kept.

Column: nihms661636.nxml--Gene
Caption: on- and off- medication groups for the expression of several GABAergic genes (Figure 2, **Table 3**)  GABAergic gene expression in the ACC – effects of medication in male subjectsGeneGABRA1GABRA2GABRA3GABRA5GABRB1GABRB2GABRDGABREGABRG1GABRG2GABRG3GAD1
Genes (15): GABRA1, GABRA2, GABRA3, GABRA5, GABRB1, GABRB2, GABRD, GABRE, GABRG1, GABRG2, GABRG3, GAD1, GAPDH, GUSB, PPP1CA

Column: nihms661636.nxml--Unnamed_0
Genes (12): GABRA1, GABRA2, GABRA3, GABRA5, GABRB1, GABRB2, GABRD, GABRE, GABRG1, GABRG2, GABRG3, GAD1
